Paper: PMC11477448
Source: Rummagene, which extracts columns of genes from supplementary tables. Genes are given as human symbols even where the study used another organism, and not in the table's order.

Column: ijms-25-10787.nxml-Table_2-Fusion_Gene
Genes (8): ALK, CCDC6, EML4, ETV6, MET, NCOA4, NTRK3, RET
